Paper: PMC2699383
Source: Rummagene, which extracts columns of genes from supplementary tables. Genes are given as human symbols even where the study used another organism, and not in the table's order.

Column: eji0037-3040.nxml--Gene
Caption: mRNA was extracted from cells using the Micro-FastTrack **2**  Primer sequences used for RT-PCR and QRT-PCR analysis in this studya)β-ActinGAPDHCD3ξIL-6IL-10IL-12p40IFNgTLR1TLR2TLR3TLR4TLR5TLR6TLR7TLR8TLR9
Genes (12): GAPDH, IL10, IL6, TLR1, TLR2, TLR3, TLR4, TLR5, TLR6, TLR7, TLR8, TLR9
